Paper: PMC7300349
Gene lists read by software from the paper's tables and supplementary files (Rummagene). Names were converted to human gene symbols, whatever the organism studied; row order is not kept.

Column: Table_2.DOCX-0-Predicted_target_genes
Caption: or mutant (Mut) in the seed region were cloned (the primers are presented in **Supplementary Table S2**)  Primers for amplify 3′-UTR of miR-205 target genes  Click here for additional data file
Genes (7): BTBD3 SRSF10 HS3ST1 CADM1 RAP2B NAA25 SLC35B3

Column: Table_1.DOCX-0-Primers
Caption: Inc., Chicago, IL, United States. All the primers for the qPCRs are presented in **Supplementary Table S1**  Primer sequences for genes designed and used in this study  Click here for additional data file
Genes (15): AR CCL4 CYP19A1 INSL3 NR5A1 XIRP1 HSD11B2 HOMER1 PDGFRB NR4A3 HAS1 HSD17B3 NR2F1 MT-ND1 CYP26B1

Column: fcell-08-00448.nxml--Gene_symbol
Caption: was markedly lower in the EDS-treated group (26.05% and 48.66%) than in primary group (61.6**3**)  The top 10 down-regulated genes at the EDS-treated group compared to primary groupXIRP1HOMER1ATP1A2HAS1F3OGNCCL21CCL4NR4A3ETNK2
Genes (10): NR4A3 F3 CCL4 OGN CCL21 HAS1 ETNK2 HOMER1 XIRP1 ATP1A2
